Paper: PMC7395395
Gene lists read by software from the paper's tables and supplementary files (Rummagene). Names were converted to human gene symbols, whatever the organism studied; row order is not kept.

Column: 12575_2020_Article_130.nxml--Protein
Caption: play role in the apoptotic process, have been detected in these apoptotic vesicles (Table **2**)  Specific proteins identified in apoptotic bodiesTropomyosin α-4PARVBCAPZBPFN1PLEKTUBB1TUBB4Integrin β-3ILKGuanine nucleotide binding proteinRAP1BFructose-2-P-AldolaseGPITPI1Glutathione-S- Transferase omega-1HSPA8
Genes (10): CAPZB GPI HSPA8 ILK PARVB PFN1 PLEK RAP1B TPI1 TUBB1
